Paper: PMC4227771
Source: Rummagene, which extracts columns of genes from supplementary tables. Genes are given as human symbols even where the study used another organism, and not in the table's order.

Column: supp_gku923_nar-01997-n-2014-File003.xlsx-Table_S1-Source_TFs
Caption: SUPPLEMENTARY DATA
Genes (370): ATF7, LHX3, SMAD4, GFI1, SPI1, MZF1, PPARA, NHLH1, EVX1, BHLHE41, ELK4, IRX5, STAT1, BACH2, SRY, HSF1, MEF2A, HOXC5, EBF2, POU2F1, FOXP1, LHX6, EGR3, DDIT3, BPTF, CREB1, ZNF589, CDX2, STAT5A, NR4A1, ATF6, LHX4, IRF9, FOXL1, NR2C2, GLI3, IRX4, PBX1, RORA, ZNF263, POU5F1, LMX1B, TFAP4, BRF1, PKNOX2, TEF, RXRB, ALX4, HNF4A, SOX17, MYC, SP3, FOXI1, ZFP42, NR5A2, IKZF2, LHX5, USF2, TGIF1, HIVEP2, CBFB, ETS2, LEF1, ARNT, GLI2, NR1H4, KLF11, HOXA4, MTF1, SREBF1, ATF5, FOXF1, RUNX3, TBX18, NR0B1, THRB, NR2E3, EBF1, ATF3, HOXA10, HOXD13, HOXD9, FOXO1, HOXA13, POU3F3, E2F7, TFAP2C, SMAD3, JUNB, ELF3, GATA3, ERF, SRF, EGR2, STAT3, MECOM, IRF3, EP300, FLI1, BCL6, TBXT, HMGA2, PDX1, SMAD7, NR1I2, PAX4, E2F4, NR6A1, HOXC4, NFE2L1, DMBX1, ALX1, NFATC4, POU2AF1, ESR1, PAX5, TCF12, ARID5B, GTF2I, TFCP2, MEIS1, ZNF143, HNF1B, HOXA9, TOPORS, RUNX2, EN2, FOXM1, CDC5L, MAFG, MAF, LHX8, ESRRB, TCF4, HIF1A, TLX2, HOXC10, PATZ1, ATF2, FOSL1, MYF5, FOXG1, NR2F6, ZEB1, FGF9, GABPA, NR2F2, PKNOX1, XBP1, ZBTB33, EGR1, GLIS1, PRDM1, LMO2, PGR, JUND, GABPB1, HOXA11, HOXB3, EGR4, GATA4, MYOG, MAFA, PITX1, NKX3-2, ATF1, CREM, KLF4, HOXB8, POU2F2, NKX2-2, TBX5, MYCN, IRF7, ZBTB7A, ZIC2, YY1, POU6F1, PITX3, HOXC11, IRF2, MEOX1, FOXA1, VDR, FOXF2, SOX9, NFE2L2, HOXB9, ELF2, NFKB2, JUN, GBX2, MEIS3, ZIC3, PPARD, KLF15, NFKB1, TERF1, IKZF1, NF1, DEAF1, MITF, IRF1, NR5A1, STAT4, SOX2, HSF2, AR, ATOH1, VSX2, IRX3, TAL1, E2F6, TFAP2B, ESR2, PPARG, CEBPA, POU3F1, HOXA5, HIC1, FOXD1, GSX2, ZBTB14, DMRT2, TBX15, ETV7, ZNF628, OAZ1, MNX1, NFATC3, CUX1, ZNF219, ERG, RELB, LMX1A, SMAD2, REL, FOXO4, SOX10, ISX, NFATC1, DLX5, PURA, ONECUT1, BACH1, SMAD1, RREB1, POU3F2, PAX6, GATA1, TCF3, IRF6, NRF1, ALX3, ZBTB7B, RBPJ, TFDP2, NANOG, SREBF2, GLIS3, NFE2, ELK1, RUNX1, FOXA2, TFDP1, HAND2, TP73, THRA, TP53, SP4, GATA2, FOXP3, GCM1, USF1, SOX5, CEBPG, PARP1, IRF8, ZFX, FOXJ1, HMGA1, FOXH1, SPIB, RELA, NR3C1, NFYA, OTP, RAX, ETS1, ZBTB6, ATF4, RFX1, HOXB7, PAX2, TFAP2A, AHR, FOXJ2, GTF2A1, ZNF350, TCF7, FOXD3, GLI1, GTF2IRD1, NKX3-1, E2F1, NFIX, SPZ1, EPAS1, NKX6-2, NFIB, ZNF148, CIZ1, TP63, HES1, OTX2, FOXO3, SIX4, PITX2, CTCF, HNF1A, WT1, HOXA1, TRIM28, BDP1, IRX2, MECP2, NFATC2, HOXA3, HNF4G, HOXB4, IRF4, NR1I3, OTX1, ELF1, NR2F1, SP2, RARA, CDX1, BHLHE40, HAND1, LHX2, DMRT3, PAX8, EMX2, MYOD1, TBX22, HOXC9, NKX2-1, NR1H2, REST, TGIF2, ESX1, ARNT2, EN1, CNOT3, MAX, SOX21, SOX4, MYB, NEUROD1, ESRRA, VSX1, POU2F3, RXRA, FOXA3, TFCP2L1, SP1, MYF6, MAZ, CRX

Column: supp_gku923_nar-01997-n-2014-File003.xlsx-Table_S1-Targeted_TFs
Caption: SUPPLEMENTARY DATA
Genes (180): IRX5, FOXA1, DLX2, SIX3, HOXC12, ATOH1, ATF2, FOXD3, MYF5, IKZF1, ESR1, DMRT1, PBX1, BRF1, RUNX3, FOXH1, STAT4, SIRT6, LMX1A, HOXB9, CEBPB, PAX4, LHX2, VAX2, SREBF2, ZIC3, GATA2, PARP1, PAX6, POU4F3, WT1, NKX6-1, NKX2-5, PAX2, POU3F1, SIX4, OTP, HAND1, MEOX1, EGR4, DLX3, HOXA11, ZBTB7A, SIX6, STAT5A, PAX5, OTX1, XBP1, FOXJ3, HOXD13, ETS1, FLI1, RORB, HNF1B, LEF1, NR2E3, FOXI1, BMAL2, NR5A2, TFAP2B, EN2, FOXG1, SATB1, GFI1, ALX1, NR1H4, REST, POU5F1, RAX, TLX2, EVX1, MECP2, BARHL2, TFAP2C, ALX3, PKNOX2, ZNF148, DLX1, AIRE, ZFP42, NKX3-2, PURA, OVOL2, SOX10, SMAD4, PAX1, HOXA1, HOXB3, MAFA, DLX4, STAT3, EGR2, HOXB13, DMRT2, FOXD1, IRX2, MEIS1, IRF3, TP63, TGIF2, ZIC2, NR5A1, ONECUT1, EOMES, ATF4, VSX2, CDX2, TBX15, PGR, BARHL1, SIX2, HOXD12, SOX2, ALX4, EBF2, MSX1, EHF, FOXA2, MYOG, NEUROD1, GCM1, IRX4, SOX21, FOXO1, LHX4, LHX8, ZNF589, PAX3, POU3F2, ISL1, NKX2-1, VSX1, FOXJ1, SMAD3, LHX5, POU2F3, THRB, HMGA1, ARX, PAX7, HMX3, MYCN, NFKB2, PRRX1, ESX1, PITX2, HBP1, FOXC1, ZIC1, NFIB, PITX1, MYF6, GATA3, TCF7, NKX2-2, ZNF219, TBXT, FGF9, GLI1, SOX9, SOX17, LMX1B, ZNF628, E2F4, FOXO4, MSX2, TBX22, VAX1, NR2F6, BARX1, RXRB, TERF1, DMRT3, CRX, OTX2, SMAD2, ETV7, NANOG, NF1, MNX1

Column: supp_gku923_nar-01997-n-2014-File003.xlsx-Table_S2-Common_targeted_TFs_in_Assou_s_list
Caption: SUPPLEMENTARY DATA
Genes (6): ZIC2, OTX2, ZFP42, POU5F1, ZIC3, FOXD3

Column: supp_gku923_nar-01997-n-2014-File003.xlsx-Table_S5-Source_TF
Caption: SUPPLEMENTARY DATA
Genes (235): RARA, NFATC2, FOSL1, ELF1, TCF3, HOXD12, PGR, HSF1, PAX4, SIX4, ATF2, TFCP2, TFAP2A, ZNF350, MYOD1, ELF2, NR2F2, TFAP2B, NR2F1, GLI3, DMRT1, RELB, SPI1, SREBF1, NR3C1, STAT3, HSF2, OAZ1, SRF, STAT5B, HOXA11, THRB, PAX2, ATF3, NF1, TAL1, BACH1, SP3, GFI1, GTF2I, GLIS3, PAX6, HOXC12, HMX1, ATOH1, DEAF1, NFE2L1, HMX3, CRX, NKX2-1, XBP1, FOXO4, AR, PPARG, E2F6, DMRT2, GABPA, SP4, MTF1, PPARA, GTF2A1, SP1, STAT2, PAX5, CEBPD, RFX2, AHR, EGR4, JUNB, ZBTB14, FLI1, SPZ1, NFATC4, HOXC11, NR5A2, RREB1, HIC1, HOXC10, ETV7, EGR2, YY1, ATF5, ETS2, TFDP1, MEIS1, KLF15, REL, EBF2, MAZ, POU1F1, HIVEP2, ELK1, ZNF148, POU3F3, MAFF, FOXJ2, PURA, GBX2, NR1H2, HOXA4, NRF1, MYCN, ERG, NKX6-1, BARHL2, MEF2A, ZNF589, NFIB, EBF1, RBPJ, NR1I3, ZNF219, USF1, ZFP42, HNF4A, NR6A1, TFAP4, SP2, TFAP2C, TP73, CREB1, STAT5A, JUN, NR1H4, FOXM1, NR0B1, CEBPA, GABPB1, NFE2, NFIX, LHX6, BCL6, RXRA, NEUROD1, NANOG, MYOG, NFKB1, POU5F1, RXRB, PDX1, THRA, ATF6, TRIM28, AIRE, ARNT, TLX2, NR1I2, ATF7, ZBTB6, CREM, HOXC4, HOXA9, TP53, NFE2L2, USF2, SPIB, NFATC3, POU3F2, GATA1, KLF11, KLF4, MAFB, HOXC5, IKZF1, ATF4, NFATC1, MZF1, TFDP2, HES1, OTX2, ZEB1, MAX, ZFX, POU2F2, EHF, POU2AF1, SREBF2, RFX1, MEF2C, BARHL1, POU2F3, FOXO3, E4F1, E2F1, FOXP1, SMAD4, CNOT3, VDR, ZNF263, ATF1, MYB, NFYA, MYF6, TP63, BACH2, RELA, E2F4, RORA, MAFG, CTCF, ELK4, LHX8, STAT4, OTX1, ZNF143, PATZ1, WT1, NHLH1, EP300, MAF, BHLHE41, POU2F1, TFCP2L1, REST, HNF4G, EGR1, E2F7, ESR1, JUND, PAX3, STAT1, ALX4, POU3F1, ZBTB7B, MYC, ELF3, RFX5, ERF, NFKB2, EGR3, ETS1, STAT6, GATA2, CDX2, CDX1

Column: supp_gku923_nar-01997-n-2014-File003.xlsx-Table_S5-Target_TF
Caption: SUPPLEMENTARY DATA
Genes (155): HES1, ELK4, KLF11, MAFA, SIRT6, ZNF333, BPTF, ARNT, MAFF, FOXA3, NR1H2, NRF1, DLX2, GLI1, HINFP, NFKB2, SMAD2, USF1, NR2F2, EGR1, JUNB, BRCA1, DLX3, ZNF219, CREM, BCL6, TCF3, CEBPB, GTF2I, OAZ1, SREBF2, TERF1, MECP2, FOXJ3, MAFG, ZBTB33, TBP, POU2F1, STAT1, NF1, GABPA, SP1, ZBTB14, ATF5, TP53, HIF1A, NFATC3, SMAD3, NR4A1, ZNF143, ZNF589, SP4, E4F1, TCF12, TOPORS, FOXH1, ING4, E2F7, MZF1, YY1, HOMEZ, BACH1, IRF9, TEF, PURA, IRF1, BRF1, ATF1, HBP1, RELB, JUN, ATF7, SHOX2, GTF2A1, NR6A1, RXRB, DBP, FOXM1, MTERF1, SP2, ETV4, GZF1, PKNOX1, STAT6, TFAP4, EGR2, ESRRA, NR3C1, ZNF263, ZBTB18, FOXP3, E2F1, TGIF1, RB1, RFX2, CNOT3, NFE2L2, SMAD4, DDIT3, SRF, ZBTB7A, CREB1, MAZ, NR2C2, IRF2, NFYA, TP73, RFX5, UBP1, EP300, BACH2, FOXO3, NFE2L1, PARP1, PATZ1, BDP1, MTF1, CDC5L, SMAD7, KLF15, FOXN2, RFX1, BHLHE40, XBP1, ZNF628, TFCP2, DEAF1, RELA, PITX3, FOXJ1, MAX, SP3, CHURC1, HSF2, PPARD, GABPB1, ATF4, JUND, ERF, DLX1, CTCF, HSF1, ATF2, CEBPE, TRIM28, ZBTB7B, SREBF1, REL, STAT3, STAT2, HMBOX1, NR1I3, RBPJ, EGR3, CBFB
